Source: Rummagene, which extracts columns of genes from supplementary tables. Genes are given as human symbols even where the study used another organism, and not in the table's order.

Genes (20): ZSCAN29, HYPK, CATSPER2, YJU2B, DNM1, LCMT2, STRC, IL12RB2, PDIA3, SH3GLB2, C19orf53, SERF2, TUBGCP4, MRI1, PIK3C2A, TRIM69, SERBP1, MAPDA, ZSWIM4, MAP1A
Column: jib-22-1-jib-2024-0043.nxml-Table_1-Unnamed_0

Genes (5): SERBP1, C19orf53, SERF2, C11orf58, BBLN
Column: j_jib-2024-0043_suppl_001.docx-1-Gene

Genes (32): EP300, SPI1, CEBPA, GATA1, CRX, SOX10, BATF, BACH2, POU2F1, TEAD1, RELA, SOAT1, GSC2, NR1H4, POU2F2, IRF7, GUCY2D, AR, SIX1, POU1F1, HINFP, NR3C1, HMGA1, PGR, JUN, TEAD4, CCDC6, NANOG, IRF1, NFAT5, RUNX1, FOXH1
Column: j_jib-2024-0043_suppl_001.docx-5-TF2

Genes (29): RFX1, MYB, ELK4, SOX9, SOX10, HNF4A, PAX4, SPDEF, ZIC2, ZIC4, ELF5, EGR1, SOX21, HDAC2, ELF1, E2F1, E2F4, ZBTB6, ZSCAN4, ETV6, SRY, FEV, SIN3A, NFE2L2, FLI1, ZIC1, SPIC, AIRE, ZIC3
Column: j_jib-2024-0043_suppl_001.docx-6-TF2

Genes (80): RFX5, IRF9, LHX9, PTEN, BARHL2, IRF5, IKZF2, ZNF628, RXRA, STAT6, IRF1, ERG, SPIB, FEV, RARB, NFATC1, TFAP2C, RARA, HNF4A, ELF3, MYC, SIX5, SPI1, PAX2, SOAT1, AHR, HESX1, ITGB2, REL, FOXJ3, EHF, RELA, ELK3, ELF5, FOXG1, KLF13, ETV5, NR3C1, IKZF1, ETV3, CREB3L1, LBX2, ELK4, ETS1, ELF4, CTCF, HEY2, ELF1, HIC1, NRF1, JUN, PAX5, SRY, TRIM63, EGR1, TCF12, NKX2-5, STAT1, IRX3, NFE2L2, TBX5, AR, GABPA, ZBTB7A, STAT5A, RFX1, ETV4, E2F1, GLIS1, ELK1, NFATC2, ETV6, SPIC, ZNF143, SPDEF, TFAP2A, SCRT1, SMAD3, MYB, PKNOX2
Column: j_jib-2024-0043_suppl_001.docx-7-TF2

Genes (34): SP2, SPZ1, GLI2, TBX5, MZF1, CTCF, RREB1, RUNX2, ZIC1, NFE2, ZBED1, ESR1, RUNX1, YY1, SIN3A, ZSCAN16, ELF1, RUNX3, SETDB1, NR3C1, POU2F2, PLAG1, PAX9, E2F4, TBX2, FOXC1, HDAC2, RFX1, ZNF784, TBX4, ESRRA, TFAP2A, RHOXF1, REST
Column: j_jib-2024-0043_suppl_001.docx-8-TF2

Genes (42): EP300, ETV5, MYCN, CTCF, ETS1, ELK3, ETV2, HEY2, ETV1, NFIB, HDAC2, FLI1, E2F1, ZBTB3, SPDEF, ZBTB33, ZNF8, ELF1, FEV, NR2C2, SIX5, ZNF354C, BHLHE40, REST, ZBTB7A, MTF1, ETV4, ERG, ARNT, NFIA, GABPA, CHD2, KLF12, YY1, MYC, ELK1, NFE2, RAD21, SRF, MLX, ELK4, ZBTB14
Column: j_jib-2024-0043_suppl_001.docx-9-TF2

Genes (60): TRIM28, FOS, TFAP2A, MAF, HMGN3, POU5F1, GLI2, JUND, BACH1, CREB3L2, BATF, RARG, TCF7L2, BDP1, FOSL1, CREB1, EGR3, JDP2, ATF4, EGR4, WT1, PRDM1, RXRA, JUNB, NHLH1, TFCP2, ELK1, RHOXF1, EP300, TRIM63, YY1, ESRRA, RAD21, E2F7, E2F6, SOAT1, MAFB, FOSL2, MAFK, PLAG1, PAX4, ATF2, NR3C1, HSF1, E2F1, BHLHE40, NFE2L2, MAZ, BACH2, ELF1, ZNF143, REST, JUN, SPDEF, SRF, TAL1, HDAC2, GUCY2D, PAX5, SP1
Column: j_jib-2024-0043_suppl_001.docx-10-TF2

Genes (35): AR, TCF12, ELK1, E2F7, SPDEF, JUN, MAF, GCM1, NR2C2, ERF, E2F1, NR3C1, TCF4, ZBTB33, ID4, ATF3, SREBF1, ELF1, CTCF, PTF1A, HNF4A, CHD2, TAL1, ELK4, REST, SMC3, CENPB, NRF1, SRF, RXRA, ZNF784, FOXG1, RAD21, TCF3, NFATC1
Column: j_jib-2024-0043_suppl_001.docx-11-ТФ2

Genes (35): BACH1, ZBTB49, TBXT, RAD21, EBF1, USF1, THAP1, GLIS2, HDX, JDP2, GLIS3, ZIC1, ZBTB6, MAX, FOXC1, CREB1, MXI1, YY1, NKX3-1, NR1H4, ATF3, PAX5, RXRA, USF2, CENPB, POU2F1, JUN, HDAC2, TAL1, MLXIPL, FOXB1, HLF, TFEB, TBP, MYCN
Column: j_jib-2024-0043_suppl_001.docx-12-TF2

Paper: PMC12327200
